Paper: PMC7924269
Gene lists read by software from the paper's tables and supplementary files (Rummagene). Names were converted to human gene symbols, whatever the organism studied; row order is not kept.

Column: media-2.xlsx-Table_E2-Gene
Caption: million mapped reads [RPM] in ≥50% of samples in differentiated HBECs cultured without cytokine (**Table E2**)
Genes (342): AAR2, AASS, AATF, ABCC1, ACAD9, ACADM, ACE2, ACSL3, ADAM9, ADAMTS1, AGPS, AKAP8, AKAP8L, AKAP9, ALG11, ALG5, ALG8, ANO6, AP2A2, AP2M1, AP3B1, ARF6, ARL6IP6, ATE1, ATP13A3, ATP1B1, ATP5MG, ATP6AP1, ATP6V1A, BAG5, BCKDK, BCS1L, BRD2, BRD4, BZW2, C1orf50, CCDC86, CDK5RAP2, CENPF, CEP112, CEP135, CEP250, CEP350, CEP43, CEP68, CHMP2A, CHPF, CHPF2, CISD3, CIT, CLCC1, CLIP4, CNTRL, COL6A1, COLGALT1, COMT, COQ8B, CRTC3, CSDE1, CSNK2A2, CSNK2B, CTSB, CTSL, CUL2, CWC27, CYB5B, CYB5R3, DCAF7, DCAKD, DCTPP1, DDX10, DDX21, DNAJC11, DNAJC19, DNMT1, DPH5, DPY19L1, ECSIT, EDEM3, EIF4E2, EIF4H, ELOB, ELOC, EMC1, ERC1, ERGIC1, ERLEC1, ERMP1, ERO1B, ERP44, ETFA, EXOSC2, EXOSC3, EXOSC5, EXOSC8, F2RL1, FAM162A, FAM8A1, FAR2, FASTKD5, FBLN5, FBN1, FBN2, FBXL12, FKBP10, FKBP15, FKBP7, FOXRED2, FURIN, FYCO1, G3BP1, G3BP2, GCC1, GCC2, GDF15, GFER, GGCX, GGH, GHITM, GIGYF2, GLA, GNB1, GNG5, GOLGA2, GOLGA3, GOLGA7, GOLGB1, GORASP1, GPAA1, GPX1, GRIPAP1, GRPEL1, GTF2F2, HDAC2, HEATR3, HECTD1, HMOX1, HOOK1, HS2ST1, HS6ST2, HSBP1, HYOU1, IDE, IL17RA, IMPDH2, INHBE, INTS4, ITGB1, JAKMIP1, LARP1, LARP4B, LARP7, LMAN2, LOX, MAP7D1, MARK1, MARK2, MARK3, MAT2B, MDN1, MEPCE, MFGE8, MIB1, MIPOL1, MOGS, MOV10, MPHOSPH10, MRPS2, MRPS25, MRPS27, MRPS5, MTARC1, MTCH1, MYCBP2, NARS2, NAT14, NDFIP2, NDUFAF1, NDUFAF2, NDUFB9, NEK9, NEU1, NGDN, NGLY1, NHERF1, NIN, NINL, NLRX1, NOL10, NPC2, NPTX1, NSD2, NUP210, NUP214, NUP54, NUP58, NUP62, NUP88, NUP98, NUTF2, OS9, PABPC1, PABPC4, PCNT, PCSK1, PCSK2, PCSK4, PCSK5, PCSK6, PCSK7, PDE4DIP, PDZD11, PIGO, PIGS, PITRM1, PKP2, PLAT, PLD3, PLEKHA5, PLEKHF2, PLOD2, PMPCA, PMPCB, POFUT1, POGLUT2, POGLUT3, POLA1, POLA2, POR, PPIL3, PPT1, PRIM1, PRIM2, PRKACA, PRKAR2A, PRKAR2B, PRRC2B, PSMD8, PTBP2, PTGES2, PUSL1, PVR, QSOX2, RAB10, RAB14, RAB18, RAB1A, RAB2A, RAB5C, RAB7A, RAB8A, RAE1, RALA, RAP1GDS1, RBM28, RBM41, RBX1, RDX, REEP5, REEP6, RETREG3, RHOA, RIPK1, RNF41, RPL36, RRP9, RTN4, SAAL1, SBNO1, SCAP, SCARB1, SCCPDH, SDF2, SELENOS, SEPSECS, SIGMAR1, SIL1, SIRT5, SLC25A21, SLC27A2, SLC30A6, SLC30A7, SLC30A9, SLC44A2, SLU7, SMOC1, SNIP1, SPART, SRP19, SRP54, SRP72, STC2, STOM, STOML2, SUN2, TAPT1, TARS2, TBCA, TBK1, TBKBP1, TCF12, THTPA, TIMM10, TIMM10B, TIMM29, TIMM8B, TIMM9, TLE1, TLE3, TLE5, TM2D3, TMED5, TMEM39B, TMEM97, TMPRSS2, TOMM70, TOR1A, TOR1AIP1, TRIM59, TRMT1, TSLIG3A, TUBGCP2, TUBGCP3, TYSND1, UBAP2, UBAP2L, UBXN8, UGGT2, UPF1, USP13, USP54, VPS11, VPS39, WASHC4, WFS1, YIF1A, ZC3H18, ZC3H7A, ZDHHC5, ZNF318, ZNF503, ZYG11B

Column: media-2.xlsx-Table_E2-Ensembl_ID
Caption: million mapped reads [RPM] in ≥50% of samples in differentiated HBECs cultured without cytokine (**Table E2**)
Genes (341): AAR2, AASS, AATF, ABCC1, ACAD9, ACADM, ACE2, ACSL3, ADAM9, ADAMTS1, AGPS, AKAP8, AKAP8L, AKAP9, ALG11, ALG5, ALG8, ANO6, AP2A2, AP2M1, AP3B1, ARF6, ARL6IP6, ATE1, ATP13A3, ATP1B1, ATP5MG, ATP6AP1, ATP6V1A, BAG5, BCKDK, BCS1L, BRD2, BRD4, BZW2, C1orf50, CCDC86, CDK5RAP2, CENPF, CEP112, CEP135, CEP250, CEP350, CEP43, CEP68, CHMP2A, CHPF, CHPF2, CISD3, CIT, CLCC1, CLIP4, CNTRL, COL6A1, COLGALT1, COMT, COQ8B, CRTC3, CSDE1, CSNK2A2, CSNK2B, CTSB, CTSL, CUL2, CWC27, CYB5B, CYB5R3, DCAF7, DCAKD, DCTPP1, DDX10, DDX21, DNAJC11, DNAJC19, DNMT1, DPH5, DPY19L1, ECSIT, EDEM3, EIF4E2, EIF4H, ELOB, ELOC, EMC1, ERC1, ERGIC1, ERLEC1, ERMP1, ERO1B, ERP44, ETFA, EXOSC2, EXOSC3, EXOSC5, EXOSC8, F2RL1, FAM162A, FAM8A1, FAR2, FASTKD5, FBLN5, FBN1, FBN2, FBXL12, FKBP10, FKBP15, FKBP7, FOXRED2, FURIN, FYCO1, G3BP1, G3BP2, GCC1, GCC2, GDF15, GFER, GGCX, GGH, GHITM, GIGYF2, GLA, GNB1, GNG5, GOLGA2, GOLGA3, GOLGA7, GOLGB1, GORASP1, GPAA1, GPX1, GRIPAP1, GRPEL1, GTF2F2, HDAC2, HEATR3, HECTD1, HMOX1, HOOK1, HS2ST1, HS6ST2, HSBP1, HYOU1, IDE, IL17RA, IMPDH2, INHBE, INTS4, ITGB1, JAKMIP1, LARP1, LARP4B, LARP7, LMAN2, LOX, MAP7D1, MARK1, MARK2, MARK3, MAT2B, MDN1, MEPCE, MFGE8, MIB1, MIPOL1, MOGS, MOV10, MPHOSPH10, MRPS2, MRPS25, MRPS27, MRPS5, MTARC1, MTCH1, MYCBP2, NARS2, NAT14, NDFIP2, NDUFAF1, NDUFAF2, NDUFB9, NEK9, NEU1, NGDN, NGLY1, NHERF1, NIN, NINL, NLRX1, NOL10, NPC2, NPTX1, NSD2, NUP210, NUP214, NUP54, NUP58, NUP62, NUP88, NUP98, NUTF2, OS9, PABPC1, PABPC4, PCNT, PCSK1, PCSK2, PCSK4, PCSK5, PCSK6, PCSK7, PDE4DIP, PDZD11, PIGO, PIGS, PITRM1, PKP2, PLAT, PLD3, PLEKHA5, PLEKHF2, PLOD2, PMPCA, PMPCB, POFUT1, POGLUT2, POGLUT3, POLA1, POLA2, POR, PPIL3, PPT1, PRIM1, PRIM2, PRKACA, PRKAR2A, PRKAR2B, PSMD8, PTBP2, PTGES2, PUSL1, PVR, QSOX2, RAB10, RAB14, RAB18, RAB1A, RAB2A, RAB5C, RAB7A, RAB8A, RAE1, RALA, RAP1GDS1, RBM28, RBM41, RBX1, RDX, REEP5, REEP6, RETREG3, RHOA, RIPK1, RNF41, RPL36, RRP9, RTN4, SAAL1, SBNO1, SCAP, SCARB1, SCCPDH, SDF2, SELENOS, SEPSECS, SIGMAR1, SIL1, SIRT5, SLC25A21, SLC27A2, SLC30A6, SLC30A7, SLC30A9, SLC44A2, SLU7, SMOC1, SNIP1, SPART, SRP19, SRP54, SRP72, STC2, STOM, STOML2, SUN2, TAPT1, TARS2, TBCA, TBK1, TBKBP1, TCF12, THTPA, TIMM10, TIMM10B, TIMM29, TIMM8B, TIMM9, TLE1, TLE3, TLE5, TM2D3, TMED5, TMEM39B, TMEM97, TMPRSS2, TOMM70, TOR1A, TOR1AIP1, TRIM59, TRMT1, TSLIG3A, TUBGCP2, TUBGCP3, TYSND1, UBAP2, UBAP2L, UBXN8, UGGT2, UPF1, USP13, USP54, VPS11, VPS39, WASHC4, WFS1, YIF1A, ZC3H18, ZC3H7A, ZDHHC5, ZNF318, ZNF503, ZYG11B

Column: media-4.xlsx-Table_E4-Unnamed_0
Caption: was statistically significant after adjustment for multiple comparisons (adjusted p < 0.05; Figure 3; **Table E4**)
Genes (41): ABCC1, ADAM9, ATP1B1, BRD4, CEP135, CEP68, CNTRL, CTSB, CYB5B, DPY19L1, EDEM3, FAR2, FBLN5, FKBP7, GDF15, GGH, GLA, GOLGA3, HS6ST2, LOX, MARK1, NAT14, PCSK6, PCSK7, PDE4DIP, PITRM1, PLAT, POGLUT3, PRIM2, PRKAR2B, PVR, RAB18, SCARB1, STOM, TLE1, TMEM97, TMPRSS2, UPF1, USP13, USP54, ZNF503

Column: media-3.xlsx-Table_E3-Gene
Caption: in our scRNA-seq dataset were differentially expressed between cell types (FDR q < 0.05; **Table E3**)
Genes (322): AAR2, AASS, AATF, ABCC1, ACAD9, ACADM, ACE2, ACSL3, ADAM9, ADAMTS1, AGPS, AKAP8, AKAP8L, AKAP9, ALG11, ALG5, ALG8, ANO6, AP2A2, AP2M1, AP3B1, ARF6, ARL6IP6, ATE1, ATP13A3, ATP1B1, ATP6AP1, ATP6V1A, BAG5, BCKDK, BCS1L, BRD2, BRD4, BZW2, C1orf50, CCDC86, CDK5RAP2, CENPF, CEP112, CEP135, CEP250, CEP350, CEP68, CHMP2A, CHPF, CHPF2, CISD3, CIT, CLCC1, CLIP4, CNTRL, COL6A1, COLGALT1, COMT, CRTC3, CSDE1, CSNK2A2, CSNK2B, CTSB, CTSL, CUL2, CWC27, CYB5B, CYB5R3, DCAF7, DCAKD, DCTPP1, DDX10, DDX21, DNAJC11, DNAJC19, DNMT1, DPH5, DPY19L1, ECSIT, EDEM3, EIF4E2, EIF4H, EMC1, ERC1, ERGIC1, ERLEC1, ERMP1, ERO1B, ERP44, ETFA, EXOSC2, EXOSC3, EXOSC5, EXOSC8, F2RL1, FAM162A, FAM8A1, FAR2, FASTKD5, FBLN5, FBN1, FBN2, FBXL12, FKBP10, FKBP15, FKBP7, FOXRED2, FURIN, FYCO1, G3BP1, G3BP2, GCC1, GCC2, GDF15, GFER, GGCX, GGH, GHITM, GIGYF2, GLA, GNB1, GNG5, GOLGA2, GOLGA3, GOLGA7, GOLGB1, GORASP1, GPAA1, GPX1, GRIPAP1, GRPEL1, GTF2F2, HDAC2, HEATR3, HECTD1, HMOX1, HOOK1, HS2ST1, HS6ST2, HSBP1, HYOU1, IDE, IL17RA, IMPDH2, INTS4, ITGB1, LARP1, LARP4B, LARP7, LMAN2, LOX, MAP7D1, MARK1, MARK2, MARK3, MAT2B, MDN1, MEPCE, MFGE8, MIB1, MIPOL1, MOGS, MOV10, MPHOSPH10, MRPS2, MRPS25, MRPS27, MRPS5, MTCH1, MYCBP2, NARS2, NAT14, NDFIP2, NDUFAF1, NDUFAF2, NDUFB9, NEK9, NEU1, NGDN, NGLY1, NHERF1, NIN, NINL, NLRX1, NOL10, NPC2, NUP210, NUP214, NUP54, NUP58, NUP62, NUP88, NUP98, NUTF2, OS9, PABPC1, PABPC4, PCNT, PCSK1, PCSK4, PCSK5, PCSK6, PCSK7, PDE4DIP, PDZD11, PIGO, PIGS, PITRM1, PKP2, PLAT, PLD3, PLEKHA5, PLEKHF2, PLOD2, PMPCA, PMPCB, POFUT1, POLA1, POLA2, POR, PPIL3, PPT1, PRIM1, PRIM2, PRKACA, PRKAR2A, PRKAR2B, PRRC2B, PSMD8, PTBP2, PTGES2, PUSL1, PVR, QSOX2, RAB10, RAB14, RAB18, RAB1A, RAB2A, RAB5C, RAB7A, RAB8A, RAE1, RALA, RAP1GDS1, RBM28, RBM41, RBX1, RDX, REEP5, REEP6, RHOA, RIPK1, RNF41, RPL36, RRP9, RTN4, SAAL1, SBNO1, SCAP, SCARB1, SCCPDH, SDF2, SEPSECS, SIGMAR1, SIL1, SIRT5, SLC25A21, SLC27A2, SLC30A6, SLC30A7, SLC30A9, SLC44A2, SLU7, SMOC1, SNIP1, SRP19, SRP54, SRP72, STC2, STOM, STOML2, SUN2, TAPT1, TARS2, TBCA, TBK1, TBKBP1, TCF12, THTPA, TIMM10, TIMM10B, TIMM8B, TIMM9, TLE1, TLE3, TM2D3, TMED5, TMEM39B, TMEM97, TMPRSS2, TOR1A, TOR1AIP1, TRIM59, TRMT1, TSLIG3A, TUBGCP2, TUBGCP3, TYSND1, UBAP2, UBAP2L, UBXN8, UGGT2, UPF1, USP13, USP54, VPS11, VPS39, WFS1, YIF1A, ZC3H18, ZC3H7A, ZDHHC5, ZNF318, ZNF503, ZYG11B
